Source: Rummagene, which extracts columns of genes from supplementary tables. Genes are given as human symbols even where the study used another organism, and not in the table's order.

Genes (101): ADAM17, AGRP, ALAS1, AXL, BACE1, CA9, CALCA, CALCRL, CASP9, CD40LG, CD86, CEACAM1, CEACAM5, CFD, CGB3, CHRM1, CHRNB2, CHRNB4, CPB2, CR1, CSF2, CSF2RA, DCT, DLL4, DRD4, ECE1, EPCAM, ERBB2, FOLH1, GCG, GDF15, GHRH, GHRL, GNRHR, GP1BA, GPBAR1, GRM2, GRM4, GSAP, HCAR2, HCN1, HCN2, HCN3, HEXA, HIF1A, HRH2, HTR1B, HTR1D, HTR2A, ICOS, IFNA1, IFNA2, IFNAR1, IFNLR1, IL10, IL12RB1, IL13RA1, IL17A, IL17F, IL18R1, IL21, IL22RA1, IL23A, IL33R, IL4, JAK3, KCNJ3, KCNQ2, KDR, KLKB1, MLANA, MTNR1A, NOX1, OPRD1, PARP2, PLAT, PLAU, PMEL, POLB, RAMP1, SELP, SERPINF2, SLC12A1, SLC5A2, SLC6A2, SMN2, SREBF2, SUMF1, TFPI, TH, TLR8, TLR9, TNFRSF13C, TNFRSF17, TNFRSF4, TNFSF13, TNFSF13B, TOP1, TREM2, TRPV1, UTRN
Column: media-2.xlsx-3_Target_catalogue-Unnamed_1

Genes (57): APP, AR, C3, CALCB, CASP3, CASP8, CD40, CHRM3, DMD, DRD2, EDNRA, EPAS1, F10, FGFR2, FLT1, FLT4, GLP1R, GNRH1, GRIA1, GRM3, HCAR3, HCN4, HEXB, HMBS, HTR1A, IFNAR2, IL12B, IL18, IL21R, IL23R, IL33, KCNJ5, LHCGR, MTNR1B, MUC1, NFKB1, NOTCH2, NOTCH4, NOX4, OPRM1, PARP1, PLG, PPARG, RET, SCN1A, SGSH, SLC6A3, SMN1, TACR3, TLR7, TNFRSF13B, TNFRSF1A, TNFSF4, TRPM8, TYK2, TYR, VWF
Column: media-2.xlsx-3_Target_catalogue-Unnamed_13

Paper: PMC13803585
